Paper: PMC10353998 (part 20 of 25)
Gene lists read by software from the paper's tables and supplementary files (Rummagene). Names were converted to human gene symbols, whatever the organism studied; row order is not kept.

Column: 41467_2023_39965_MOESM12_ESM.xlsx-RI_WTvsNLS_R634Q-_These_data_were_generated_with_rMATS_turbo_31_package_v4_1_1_with_default_statistics_and_column_naming_
Caption: and exon skipping events 277 compared to 536, respectively, Supplementary Fig. 4g–i, Supplementary Data **9**  Supplementary Data 9
Genes (2328): CCN1, G3BP2, NUP88, ZNF653, TCF7, HIP1R, ITGA5, KPNB1, RSL24D1, DERL2, TM4SF1, GET1, ATP6V0B, DDX23, PLEKHG3, SAFB, SPAG5, MARK3, MOB2, C9orf72, ALAD, GBP1, MAGED2, TOPBP1, BAG6, MOV10, MKNK2, CTCF, SNX27, SEC14L1, PCBP4, DDX46, PLAGL1, FXYD1, IGSF9, CD22, RAVER1, MTG1, CHCHD7, TRPV1, KIF5C, HSD11B1L, KRT17, PQBP1, PRX, CLTCL1, PFAS, OSBPL2, SELENOS, CDK18, CXorf38, TRIM41, ANAPC4, EXOSC3, ABTB1, OLFML3, IDH3B, NECAB3, RPS2, KLHDC2, SCYL1, GNPTG, TINAGL1, APBB1, RELL2, SORBS3, MUS81, WDTC1, MXRA8, FBXO27, H2AZ1, APEX1, SELENOM, KDM3A, TCOF1, MED23, PIGA, ZFP69B, BHLHE40, OBSCN, ZBTB17, DRC3, SFI1, SPOCD1, ASAH1, MAPK10, VCP, DDX55, MSH5, PLXNB3, MED12, PPM1M, TPR, TUBA1B, DPH1, NDUFB10, RRP12, THOP1, SLC2A1, ABCA7, U2AF1L4, CNKSR2, PHYHD1, ZNF34, PLCD1, ATP7B, ACTR10, ATG4D, EFCAB14, PHB2, TLN2, GPD2, CYP3A5, MTF2, TNS2, EOGT, CCDC183, SGK1, ETV1, LIG3, IZUMO4, HAUS5, SLC3A2, DDIT3, RBM6, EXOC7, NUP62, FZR1, PIP4K2C, NEDD4L, NIT1, MSRB1, DNAH1, PDCD6, ING4, USP21, WHR1, WDR55, EPHA1, UBE2Q1, TARDBP, EIF2B5, COQ6, IKBKB, VWA5A, NUP35, SEMA4B, MTA1, RPS16, ACAD8, OST4, COL1A1, RPL17, TMEM222, HACL2, HSPE1, HSF1, NSUN5, TMEM147, DLG4, PIN1, RAB15, POLM, ADAMTS10, ZFYVE19, STAT2, SETD6, SSBP4, CUEDC1, DCAF15, RAB34, NECAP2, RPS3, NAT9, TUBGCP4, ATAT1, GRHL1, KNG1, SMARCB1, RASL10A, MITD1, LMLN, DPF1, P4HTM, BRD2, ZNF181, ADAMTS1, FGFR1, ZNF446, VPS37A, STK16, TAMM41, HELZ2, TUBA1A, GNB3, SULF2, SLC2A4RG, IFI16, LSS, RPL31, LAMB1, SDC3, NBPF9, DRG2, ARHGAP33, RPP21, HDAC7, ADAM17, ZWINT, ARMC10, RPS20, GTF3C2, IPO4, SRP14, PCK2, MOCS2, CNPY3, BLTP2, DDX19A, TECR, POLG, MUTYH, ARF5, ARAP1, ACAD9, INPPL1, GTF2H2C, SLC48A1, CSF1R, VDAC2, SEC23A, AKT2, GSTP1, ECM1, AEBP1, PIGT, RUSC1, BCL2L11, SSB, ARFRP1, ARHGEF16, LEMD2, CELSR1, BRAT1, CARM1, TRABD, GMPR2, TRIM16, LRP1, GRSF1, HIRIP3, TSPAN4, KANK1, DENND4B, PILRB, BAZ2A, PIDD1, PTCD3, HECTD3, PSME2, NPC1, SMARCE1, ARAP3, TMEM41B, TAB3, TGFB1I1, INTS6L, FANCA, PRKAG2, RNF44, FADS3, LIMS2, SH3TC2, RPS17, PRC1, THOC6, CCDC157, HARS2, YIPF3, MAP3K6, ANKRD54, ARL6IP4, SCFD1, ULK3, PREX1, CDK4, SUGP2, DNHD1, ACP6, RPAIN, PGAP1, RPLP0, KIF22, EIF3M, IFT88, RPSA, CRB3, NAALADL1, GPS1, SMARCC2, AKR1C1, CETN2, AMHR2, GGNBP2, KAT6B, SLC44A2, ZDHHC5, NIP7, MYL6, COL6A3, FLOT1, ACAD10, EPN2, PPOX, UNC119, CELF2, QRICH1, CIMAP3, PHGDH, MAD2L2, PINK1, HDAC3, EIF3I, PRPF39, GRK2, PIK3CA, CEP290, TOX4, F2, SLC10A3, PIGS, GGA3, MYL6B, OCIAD2, VAMP1, RPL14, SLC33A2, PLD3, TPP2, NDUFAF7, AQP3, FAM107A, NID2, NELFE, ADM, SERPING1, ACTB, PRR19, GPC1, PCYT1A, HNRNPLL, THUMPD1, TJAP1, PRRG2, CBLB, TSPAN17, LRP8, B2M, DGAT1, LMNA, MICAL1, GLYCTK, BTN3A1, WDR48, NR1H2, TMEM218, RPL30, NAA40, EIF3F, CEP350, LRRC41, PPP1R12A, BCKDK, RPL28, SEC13, SYVN1, FGG, CAPN12, AUP1, BMI1, USB1, TCF25, METTL17, TTC8, C19orf33, KDM5C, IDE, PLPPR3, ZNF300, EIF5, PLXNB2, TMEM191C, JAG1, FANCI, PAF1, RPS6KB1, FSTL3, BBS1, TEFM, CCDC78, COMMD7, RABGGTB, FNBP1L, PSMC4, ZNF3, ADARB1, ESPL1, GOLGA8A, RPL4, ANKS3, HELLS, DEDD, KRI1, H3-3B, ALKBH2, PA2G4, ABHD11, SNX17, USP20, PFKL, CHTF18, PSMD12, IFT22, SEC14L2, NDUFA11, KIF2A, PNPLA7, RGS2, HK1, NPEPPS, IRF7, PPP2R3B, RRAS, IFRD2, SPACA6, TRIM2, GTF2H4, FXYD5, CLCN7, RHOC, AMZ2, IFT80, PIK3C2B, RAD50, ANKRD11, ZNF333, C21orf58, B9D1, SRP54, GFAP, COMMD3, MACF1, KHDC4, LAT, STARD5, LCOR, GDI2, AP1G2, GPAT3, EFTUD2, UFD1, MYH11, TMEM191B, CTSC, TRNAU1AP, NOP53, UBE2T, STAT3, IFT172, CFH, SLC25A11, BTBD3, NDRG4, GTPBP3, ACVR2B, STRA6, MTO1, EHMT1, CBARP, STK11, HDAC1, RPS28, ATPAF2, GPATCH4, FANK1, TSPYL2, GALT, TLE2, PHF1, KLF8, CD46, CPSF7, CARS1, CWC15, RBM3, LARS1, ZNF714, RSRP1, ITSN1, ARHGEF4, PGGHG, ARHGDIA, PPP1R12C, PSMD8, ABL2, HDAC10, DDX56, POMT2, STK40, B4GALT3, GMIP, ZKSCAN1, NBEAL2, PSMC1, RAB7A, MYO18A, CHD4, ZC3H18, RPL10, SGSM2, HMGN2, TMEM234, TGOLN2, ABCD4, RINL, REC8, PHF12, MANBA, ABCA2, XAB2, MYRF, RPS10, NBPF14, AQR, CSF3R, ANKRD13D, RASSF4, DYNC1I2, C1orf159, CLUH, COPB2, RGP1, SRSF2, NFKBIZ, THOC1, PPIA, SPECC1L, TRAPPC6B, PAWR, KIAA1217, PLEKHJ1, KIFC2, DRAP1, HMG20B, SUN1, SCHIP1, CTPS1, MARS1, PKN1, DHX38, FAHD2B, CPNE2, VPS52, PPIG, GSS, TBCE, NR2C1, CDCA5, ADAMTSL1, HMGN1, PTBP1, KRTCAP2, DDX41, SUPT7L, MARK2, NPIPA1, SMARCA1, XRCC1, MIB2, DYNC1LI1, TTC23, TMTC4, DPEP1, MAST2, COQ8B, CCNK, OTUB1, HTRA2, CREBRF, CDC40, ATP6AP1, PPIL2, MFN2, NACA, PHKG2, MOG, NISCH, WDR83, FBL, RUFY1, RNF220, BOC, CTC1, GNB2, BCLAF1, GSAP, ZDHHC12, EPSTI1, CTDNEP1, NUP54, DMTN, GSTK1, DLG3, FXYD7, EPS8L1, ZDHHC4, LZTFL1, TSLIG2, PARP1, PDCD2L, HYOU1, RNF123, RPL12, RAB37, C1D, ASIC3, TTLL3, TAF9B, CLCN2, POLE3, SFT2D1, SLC25A1, NF1, SARM1, TIAL1, METTL3, WAC, CROCC, DDX17, MRRF, CCS, WDR13, PLD2, KIZ, UBR1, POLL, DNAJB1, KRABD2, FAHD2A, PPP1CA, ZBTB10, CSK, HSPA4, WDR24, EEF1A1, YIF1A, TMEM116, TFPI, RETREG2, SLC9A6, TMEM185A, MIF4GD, ABCB8, FMO4, NEK1, DRC4, DDX1, TTC5, MRPL55, DCTN1, KLHDC4, FUS, TINF2, TROAP, EFNA1, STRADA, NUDT17, AQP10, ORMDL1, GOLGA2, ARHGAP9, NUP85, RANBP3, SULT1A2, ZNF593, RBBP7, CACNA2D3, FAM50A, PLEKHA1, MRNIP, PI4KA, LMOD3, PNKP, GALE, MAP2K2, ZNG1A, NPAS2, NCAPH2, NOL3, PITRM1, MZF1, PML, ADHFE1, TJP2, SNRNP25, RNH1, FCHSD1, DDX5, RSRC2, HNRNPA1, B4GALNT4, MAP7D1, TRIM33, MAP3K14, SLC20A1, GTF3C1, CREBZF, LOC102724159, RPS27L, SIPA1L1, KCNMA1, SPIN3, HINT1, BRAF, KAT8, NKTR, SIRT7, CWC25, PSMB10, SYNE2, UHMK1, KCP, DNAJB2, SPATA20, UPF1, ANXA6, ENDOV, EMD, PIH1D1, GTF2F1, FGB, PTK7, SLC27A1, EPCAM, BUD23, MECR, TMC6, PPP2R2A, CYB5R2, CCDC14, DUS3L, RPS13, MGAT4B, LAS1L, STMN1, CCNL2, ASXL1, ITGB1, BEST1, TPM1, ATP13A1, ADGRB2, CASKIN2, ZNHIT6, STARD3NL, SLC35H1, POLR1C, GLG1, MPV17, BSDC1, DUS4L-BCAP29, FAN1, PEX1, SCAMP2, DNAJC11, MCF2L2, MFAP4, DECR2, LLGL2, SPAG7, CARS2, ADAR, CFAP410, CDC42SE1, EPHB2, DHX8, PNCK, CSTPP1, OGT, CHI3L1, ZNF10, GIGYF1, PCYT2, PIGV, CEP120, PHF20L1, FOXP3, PYCR1, CANT1, ITSN2, CCDC125, SNRPE, GBGT1, UBXN4, TASOR2, LARP1B, UBQLN1, RPAP1, SHKBP1, KMT2E, MAP1LC3A, DDX52, TUBB6, CREB3L2, KDM2B, CRIP2, CCT8, RBM33, DPH7, IL17RC, PTMA, DBN1, CAD, RPL13, CERS4, TBK1, INTS8, IFFO1, TSC2, ASL, GFUS, BECN1, STX4, S100A13, PBXIP1, SPG7, CNST, EPC1, SPTAN1, ATG16L1, CLPTM1L, FSCN2, KRT8, PLK2, CDK16, HPN, GMPPA, UBC, XPNPEP1, ZFP62, CIRBP, EFCAB12, RND1, MCM3AP, DPP4, CIAO1, ARL8A, CORO6, TMEM205, CATSPER2, SLC7A6OS, SHMT2, VIM, EDC4, TNFAIP2, LZTS3, EWSR1, PDGFC, SLC5A6, ZNF577, CLEC16A, KMT2D, PNISR, C8orf58, EXOSC8, MSTO1, ATRX, SLC29A1, NECAP1, NDUFV1, P4HA2, SEC24C, LRAT, SLC12A4, EIF1, CTSD, RNF207, TMEM184A, STX18, KCNAB2, CEP131, PREB, VPS26C, RNF126, COX4I1, USP42, WDR6, CC2D1B, COX7C, MSL1, G6PC3, PLXNB1, DDX11, INTS6, TWF2, CAPRIN2, ACHE, DAPK1, SBF1, ENTREP1, ZNF232, CYB5D1, TMEM33, LYPLA2, NUDT5, SEPTIN5, RHOT2, KLC2, MAP3K12, TMEM161A, FAM133B, PPP1R35, NIT2, SLC22A5, HDGF, ECH1, TMX2, CACTIN, PLEKHG5, RPGR, ZCCHC8, DVL3, TMEM107, CCDC180, CELSR3, NDUFB9, CDCA3, NOMO3, PHAF1, JTB, CPSF1, SERAC1, MKS1, P2RX6, COPG1, FAM241B, MRPL23, MRPL20, NFATC4, NME3, RAD9A, CNKSR1, INVS, DYNC2H1, RAPGEF3, NUP160, PTPRZ1, POLR2G, MTMR11, L3MBTL1, TTC3, PMPCA, DBNL, RAD17, HCFC1R1, PARP9, AARS1, LMO2, JMJD8, ZNF226, MYSM1, MAT2B, RNF167, CC2D2A, LUC7L, RPL8, LSR, TAF1D, WDR90, GNL3, TNS3, FLAD1, PCBP2, MRPS22, TMEM91, AMD1, MED13L, HLA-A, GRINA, IL1B, RPS24, COL7A1, ELP1, DNAJA3, YARS1, FGD3, ZMYM2, MAT2A, GTPBP4, PRMT2, DNAH11, ZSWIM8, UVSSA, NPR2, PLSCR3, PSMC2, ARHGAP23, NDUFS2, ERCC2, PARN, MAN2B1, COQ10A, CTSL, SASS6, ACY1, KRIT1, CAPN2, CTSH, C8orf33, CEP192, ZNF383, NUDT22, PPP2R5D, PTPN6, LIMD2, GUK1, WDR11, GDPD3, NPM1, MORF4L1, ESYT1, TRIM28, ZFYVE26, PWWP3A, MAU2, GBA1, IDI1, AMBRA1, VPS51, PTGS2, FKBP2, MCM9, ADD1, PROSER3, METTL23, PPP2R2D, CPT1C, ACTR3, OXA1L, TONSL, MICALL2, MTMR2, RAD51D, ALKBH6, ZSCAN25, GATM, PSMB4, EIF3E, BOLA3, TRAPPC4, PTCH1, YBX3, RAB4B, ANO9, FSAF1, LIME1, TRPC4, HNRNPUL1, ATG3, TMEM132A, MLXIP, DNAJB12, ROBO3, ANKHD1-EIF4EBP3, NADSYN1, BAIAP2L2, TBCA, SIDT2, MKRN1, CUTA, RPL7A, FN1, TRMT13, FMO5, NSMCE1, CTNNB1, UBA5, MMAA, CDK5RAP3, SRRM1, RBM39, ARHGAP45, PDE4DIP, AASS, HADHA, RPL9, E2F4, NOC3L, DPM2, CENATAC, KDM5B, CCDC90B, SLC44A1, TSEN54, CARD8, MRPL52, CDK20, NCAPD2, FAM3A, ZMIZ2, SNRPA1, OS9, EML3, TIMM21, TRPM4, RRP8, ACBD5, RBM5, STARD9, MPDU1, MAGIX, PTPRS, ITFG2, IDH3A, CRYAB, ARL16, PABPC1, EFEMP2, SPEG, RBMX, SLC38A7, RPS11, SF1, HGS, POMT1, GMPPB, SLC39A9, MFN1, ARHGEF18, TM7SF2, MST1, NDEL1, CFAP20, CDK2, MAP4K2, SLC2A6, BCS1L, GLYR1, IL11RA, LSM7, NBPF26, STOML2, MYD88, POLR3C, ZBTB35, OGFOD2, TBC1D10A, CRTC2, HPS4, NAA25, ARHGEF1, TMEM98, EGFL8, PCDH18, EHMT2, ECI2, ELOB, P3H1, ANKZF1, GABARAPL1, CHMP1A, APBB3, DZIP3, PSMC3IP, SETDB1, PDZD7, MRPS24, HSPH1, ZNF154, GTPBP2, CAST, POR, SPRYD3, HFE, YKT6, ZYX, CCNB2, TMEM150A, GGH, ZNF12, RABEPK, NME4, RALGAPA1, DDX24, ALDH16A1, SLC47A1, TMED9, MVD, TRO, DDX39B, CLK1, MAPK15, SZT2, NHERF4, DRC12, HMGA1, WRAP53, WDR81, ABCG1, EFEMP1, COPS5, AKAP8L, DHRS1, RAN, RALGDS, RIPK1, ENPP2, RABGGTA, RPP30, MED25, PPT1, UQCRQ, ZCRB1, CAMK1, FCSK, AFTPH, PRPF31, GPT, ISYNA1, COPS6, CUL7, GARS1, PABPC4, MAMDC4, RACK1, MED17, CYP1A1, RAB3IP, NKIRAS2, SNX16, TRA2A, RAP1GAP, DNASE1, CYP2W1, LAMA1, CCDC136, MEGF6, NARS1, NELFCD, LRRC57, ADCK5, CXXC1, SYTL1, REX1BD, GPAA1, MAGOHB, MAEA, POMZP3, LRRC51, CSNK1G2, ECHDC2, COL4A1, BRMS1, NOP2, MCRIP1, SPATA7, FIBP, CKB, MMS22L, WWP2, MLF2, CHMP2B, STK31, CORO1A, RCHY1, CYBA, PRRC2A, ZNF598, CNOT3, TGFBI, ZFAND2B, GGA2, ABHD14A-ACY1, ANXA2, TNS1, RNASEH2A, NRBP2, TSEN34, SEMA3B, RNASEH2B, BRPF1, P2RX4, SYMPK, NMT1, PRKRA, LDLRAP1, RLIG1, HMBS, RPS4X, MTCH1, ERCC3, STARD3, TMEM25, HAAO, SLX4, CHRNB1, IL32, P3H3, STUB1, IFT27, PNPT1, DUSP18, CDCA7, TACO1, STAT5B, ADSL, NEK5, PCSK7, AXIN1, CEP104, RMND5B, TEPSIN, IBTK, NDRG2, NXF1, PTDSS2, HNRNPC, FLNA, DGKA, PICK1, MMP23B, ZNF711, SKIL, RUVBL2, ST3GAL1, TRMT2B, SALL3, NFKBIA, MOK, HEMK1, CSRP1, LY6H, KLF4, FBXL6, MCM7, IQCC, B3GALNT1, BICD2, SNX32, PDPR, PHC1, IFT140, PHPT1, FDX2, PRICKLE3, BTBD19, BCL3, TPM2, LGI4, ANO7, PDE1B, FAM219B, MT2A, RPL18A, PMM1, MIIP, EIF3D, ZC3H14, PTPN21, SRSF7, EIF4G1, RGS4, SETMAR, DENND5A, SSRP1, EEF2KMT, NUP214, INPP5J, QKI, EIF4A1, SF3B1, NR1H3, FASTK, NARF, HDAC8, TFAP4, PRMT5, TRIM22, DHX57, TPP1, NUCLEOLIN, SPNS2, ACTR1B, THBS1, EPHB6, PRDM5, TMEM175, TOP3B, ILF3, RHBDF2, OAZ1, NEMF, ELAC2, ESRP2, MAF1, ABHD16A, FARSA, BTN3A2, VPS13D, EML2, UBXN1, PPM1F, MARF1, ITGB4, GRB7, UBXN6, ILF2, IMPDH2, MCRS1, ARHGAP32, SH2D3A, FBRSL1, USE1, PRPF40B, HOOK2, HERPUD2, KRT18, ZNF317, CDIN1, LPCAT4, GTF2H2, NMRK1, FAM131B, ADGRD1, STING1, ZNF692, IMP4, ZDHHC13, CFB, DET1, SUOX, EED, MRPL28, SGCE, ADAM9, DNM1, MDK, HEXA, SSX2IP, DYNLL1, DNAJC4, SLC66A1, USP5, TCAIM, MBD6, KIAA1671, LLGL1, FXR1, TRPT1, ZBED11, ZSCAN21, CCHCR1, MATR3, RAD54L2, PIGQ, MAPK8IP3, PPP5C, TMEM106A, CDC37, ELOVL1, COMMD4, INO80E, BDH2, CLCC1, DVL1, RPS7, DYNLT4, SAMD4A, RELB, KDM3B, POLR3GL, DGKZ, PSMD2, PHF7, UAP1L1, MOGS, FLT4, DGCR2, RBM25, MROH1, MAPK7, SKIC2, TTC14, MRPL4, TK2, CCNG1, CD9, SEPTIN3, E4F1, NAA10, DPAGT1, TPCN1, DDX27, PIP5KL1, DPP9, CHCHD5, FHIP2B, NGDN, RPS15A, CCDC24, ZZZ3, DKC1, QARS1, TRIP6, CYP51A1, AIFM1, FIG4, SCARB2, PCCB, FBF1, RTTN, VPS13B, TSTD1, DOCK6, CAPN3, RANBP1, PRICKLE4, MCRIP2, IGHMBP2, CRELD1, CEP95, MCOLN1, SLC35B1, OXSM, CRACR2B, DHRS12, TRPM7, ENO2, SMOX, NSMAF, HNRNPH1, IRAG2, JMJD7-PLA2G4B, PPIE, POT1, PRR14, MYO1F, FCGRT, GSDMD, LAMB2, SAT2, TMEM141, LAMP1, PRMT8, CIZ1, TKFC, KAZN, USP16, UROD, ZNF276, HNRNPL, PAXX, DYNC1H1, ZCCHC18, TNRC6A, ALG9, ATP5F1D, ABHD17A, QTRT1, MMS19, NEURL4, EIF4G2, ARPC3, CACNB3, CHMP2A, REXO2, ATG13, DHPS, EIF4A2, CREB3L4, NUDCD1, DPP3, RPL37A, BCAM, UNC45A, MRPS18A, GNAS, DGCR8, ETHE1, GRN, COG2, SCARB1, PNPLA2, TRAF5, KPNA2, CHKB, TYMP, BRD9, PLPP5, DNAJC7, RNF215, GBF1, NCKIPSD, TRIP10, EIF3G, CREB3, PSMD4, MTA2, TTC31, CPLANE1, LIN37, CYB5A, HNRNPA2B1, ACADVL, TIMM10B, AP1G1, NDUFS7, EPS8L2, OBSL1, GCA, DNAH10, LEMD3, LZTR1, ASPSCR1, EEF1D, AK2, MTHFD1, KIF12, WHRN, WDR12, CALCOCO1, WDR70, WDR74, CFAP119, CERS2, TCF3, PISD, MTUS1, DMKN, EIF3C, TTC19, MTHFD2, IQCK, SHFL, RIOK3, EIF6, RPL11, INTS3, MFAP2, RBCK1, SMPD4, PRRT3, DDX47, COLEC12, RRM2, PLSCR1, NAGPA, PFKM, RNF213, PTBP2, TMEM126B, AAAS, CLN3, SYNM, AACS, COL1A2, SGTA, C1orf35, DDX39A, MINK1, ESYT3, GAK, STXBP2, SELENBP1, RNF214, EIF3B, BAX, GLI2, FAM135A, ZFPL1, MTX1, VARS2, HNRNPH3, UBE2V1, PXDN, MFF, STAR, ARHGAP21, ATAD3B, CNTROB, AKR1B1, NCK1, TSC1, SMIM7, GLA, TMEM208, SSH3, RPS9, ZNF76, MLX, ACP2, COG4, ATG9A, NT5C3B, WDR19, EGR2, TP53, HPD, TNFRSF10B, NSMF, ADCY6, ACTG1, PCNX2, MFSD8, RABL6, PIGO, NABP1, ATP1A3, TMEM176A, SIGMAR1, MYL7, PRIM1, ISCU, NEIL2, SSR4, PTPRF, MRPL2, DARS2, ZC3H11A, HDLBP, PODXL, LAMTOR5, FMNL1, DENND6B, PKD1, RHBDF1, SUPT6H, CERT1, TCEAL4, RPS15, AP5Z1, MPHOSPH8, TBL3, EXOSC2, CCDC159, TBC1D25, DAP3, ILK, ADA, NGLY1, CHTOP, CLMN, PRP4K, SF3A2, USP15, MYH7B, PTTG1, SKP2, FLNB, PPP2R1B, UGP2, PSRC1, NR2C2, OTUD5, ZNF160, NAPEPLD, RASGRP4, MCAM, SLC7A6, PGAP2, RPL10A, COMTD1, PKD2, HNRNPU, ACAA1, ATP5PO, TVP23C, CCDC9B, PTP4A3, SLC25A39, ORC2, KDM6A, GRM2, POGZ, CLPP, NEK9, SUN2, SMARCD3, PAPOLG, TSPAN31, CENPT, TMUB2, SCRN2, RPL38, CUL9, ASCC2, FTSJ1, MARCHF6, NT5C2, BIRC2, LARGE2, ATG16L2, AHCY, POLR2E, RAD52, SH3BP2, RBM45, FAAH, F11R, ANKRD13B, RPL13A, SMYD2, ATG4B, METTL5, DCAF13, OSGEPL1, HSPB7, SLC2A3, JAK1, RGS1, B4GALNT3, SPSB3, MAP2K7, FANCG, GBP3, TERF2, TSEN2, ALOX15, PDZD11, PRR5, SOCS2, YJU2B, INTS11, DNMT1, SETD4, NBPF12, TAF6, FMO1, EXOC3, SAMD8, ALS2CL, NPRL2, USP14, PLAT, NOP56, PSEN2, SUSD2, NMRAL1, CTSK, MBP, CELSR2, PABIR3, PAN2, ZFAND1, NSG1, NUCB1, AZIN2, TUBGCP6, DHX37, BRF1, RPS27A, USP34, HSP90B1, SHPRH, DMAP1, ETV4, RGL3, EPB41L2, PRKAG1, PORCN, ELMOD3, SRRM2, MOSPD3, HRAS, LRSAM1, NUDT6, YDJC, ARHGEF40, SLC33A1, CARNS1, CDC23, RREB1, ITPRID2, NICN1, VEPH1, USP11, RASSF7, SYNE1, DSN1, ALPK1, ITGA7, MAN2C1, ANK3, CLK3, RELA, AKR1C2, ERLIN2, RAB26, TRIM66, DDX51, PFDN5, BTF3, TCIRG1, CDIPT, TAPBPL, THOC5, IRF3, PACS2, TAF1C, ABCF3, RIOK1, APEH, DOCK9, CPT1B, SHISA5, PTGES2, EIF2A, NTRK1, ITGA3, RBM8A, CCDC88A, DEF8, GPS2, HARS1, KIF5A, MSL3, ZGPAT, CD82, B3GAT1, ZNF517, PSMA1, ATP13A2, N4BP2L2, HSPD1, CPNE1, NSD1, DUS1L, XPOT, METTL25B, FTSJ3, TRPV6, ILKAP, PMEL, MLST8, UCKL1, IFT122, ACBD4, POP5, MICU2, AP3D1, ATR, ERLIN1, PHB1, HNRNPA3, GSDMB, CYTH2, RMP64, ZBTB21, BLVRB, NOSIP, RCCD1, YWHAB, SGSM3, DISP1, ALDH3A2, RPL3, PDXDC1, EIF2B4, PIP4P1, TDRKH, UNC93B1, CALB1, NDUFA10, ZNF385B, SRSF4, ARID1A, HSF4, FZD6, CD164, NEU1, NPHP3, ARF1, CLK4, SPAG4, IQGAP3, SLC25A37, GIT1, CNBP, NCAPG2, POLD1, GET4, WDR73, PSME1, CCAR2, BMAL1, SRSF5, TDRP, SMTN, TMEM80, RAD23A, COPS3, METTL4, ZNF655, HSPG2, GUCY1A1, SCRIB, CYB5R1, FLII, SNAP23, MBNL2, CCDC57, HEY1, PLEKHH2, ACO2, ARID5A, TSLIG3C, TAF15, CPNE3, C6orf136, HYPK, PLK3, ZSWIM7, CTSF, NEIL1, CHD6, FAM76B, EGLN2, PHIP, COP1, STX10, ANKRD28, MMP11, PTPRM, TRAF4, STRN4, IFT43, RNPEPL1, VARS1, SIRT2, AVIL, ANAPC5, GDAP1, NAPRT, AAMP, PSMA4, XPO1, TIMM17B, CCDC28B, BCO2, DCDC1, OCEL1, VMA12, TIMELESS, RPRD1A, AR, HDAC6, HEXD, AKT1, TMEM214, HSPA9, CNPPD1, UCHL1, CDK13, MAPKBP1, PSMD13, CASP2, ATXN2L, MYO9B, TATDN1, RGL2, PLCB2, A2M, EEIG1, BIRC5, MAP3K1, TMEM259, TRAPPC11, CNTN2, SEPTIN4, CMYA5, TDG, VPS16, CEP170, GORASP1, DENND2B, SRSF1, ULK2, ELF3, CALM3, USP2, CD151, MIER1, NCLN, ATP5MC1, CTSA, FBXO9, DDX3X, WDR46, RAB11FIP1, GGT1, MYO15B, NT5C, RGS12, SPDYE5, GINS4, BCKDHA, PITPNM1, GON4L, RPLP1, L3MBTL2, ABCB6, RMC1, SLC35A5, AGER, AMT, KIF1A, RPS26, KCNH2, NFKB2, SKIC3, UQCRC1, EFHC1, CHD8, C14orf93, PRKCSH, CCNDBP1, NFE2L1, AMDHD2, MYL3, PDHB, NCOR2, CLU, WBP1, ARFGAP1, PHLDB1, KLK5, ANXA4, FAF2, C2CD2L, DNAJC2, EME2, MAP3K7, ITGA10, LRCH4, SETD5, HSD17B4, FTH1, SEPTIN7, KATNBL1, KLHL21, POGLUT2, TMEM94, MACROH2A2, DDX3Y, NAGK, ATAD3A, CDK10, ARGLU1, DCXR, HTT, PLPBP, SLC41A3, BAP1, NONO, TPM4, PSMA2, RFNG, NRP2, HADH, TCEA2, EFCAB7, KDM5D, TRMT1, CHRD, SPINT2, BBS2, PELP1, NPIPB4, MAN2A2, DLG1, SREK1, RPL19, ATF4, YIF1B, POLR2I, LONP1, RIPOR1, UBE2D3, IRF9, UCK1, ABCC10, ZFC3H1, KTN1, EIF5A, SELENOP, GAPDH, TRIM45, SLC25A3, ZNF266, CSNK2A1, NOL8, NAALAD2, MYBBP1A, ERBB3, ECSIT, CAPZB, C1orf174, AKNA, MTHFR, CTU2, ITGB1BP1, TAFAZZIN, FDXR, PDLIM4, CACNA2D2, RPS18, MEN1, CDK11A, THAP7, RPS6KB2, MKRN2, YBX2, USF2, AKIP1, PPP1R16A, TRMU, UBA52, ANXA5, DDR1, TYROBP, TBC1D20, SEC31B, RWDD2B, SLC26A6, RPL18, PNP, TFG, FBXW5, NT5DC2, PIAS3, TNNT2, STAT6, CDCA2, RENBP, COL3A1, NDUFA5, RTF2, SIRT6, KATNB1, MBD1, TANC1, PHF19, DENND4C, USP39, PSMC5, DCAF11, TPPP3, MPDZ, SLAIN2, NUBP2, CD55, ARSJ, SART1, DALRD3, G3BP1, DDB2, NOL11, RNF40, CSNK1D, DPP7, TMSB4X, ARSA, COQ8A, CCDC82, IGF2R, GPATCH2L, TSFM, NOP16, DVL2, GABRG2, UBE3A, THADA, SLC6A9, TCF4, GSTZ1, ARRDC1, SRA1, CAPN1, MAGED1, COL9A3, SLC75A1, LAG3, REPS1, UBL5, HAX1, ACAD11, NUMA1, EYA1, COPA, TEDC2, PPME1, ARHGAP35, LTA4H, HNRNPM, ZMYM3, ARHGAP27, EMG1, REV1, PLOD3, PPP4C, APTX, DCTN2, RELT, NPHP4, MED8, ELMO2, CIT, GCDH, CCNJL, POLK, ZMYM5, RAB24, PER1, VPS28, TTC12, EXOSC9, DXO, NDUFS3
